Source: Rummagene, which extracts columns of genes from supplementary tables. Genes are given as human symbols even where the study used another organism, and not in the table's order.

Genes (11): ALOX12, CDC25A, LXN, RUNX2, FZD8, SOD2, AXL, NDUFA5, EPN2, TP63, LMNA
Column: 1471-2202-14-88-S6.xls-Sheet1-Unnamed_2
Caption: (LMNA), latexin (LXN), AXL receptor tyrosine kinase (AXL), epsin 2 (EPN2), and tumor protein p**6**  Additional file 6Human HD array probeset information. The human array probeset information for the selected HD-associated candidates  Click here for file

Paper: PMC3751855
